Paper: PMC7488531 (part 1 of 2)
Gene lists read by software from the paper's tables and supplementary files (Rummagene). Names were converted to human gene symbols, whatever the organism studied; row order is not kept.

Column: 13287_2020_1914_MOESM9_ESM.xlsx-Transcription_regulators_480-Supplemental_Table_8_List_of_480_transcription_regulators_identified_for_the_10_053_DEGs_between_HLC_SM_and_PHHs
Caption: We found 26 categories of upstream regulators (Table 3) with a total number of 295**8**  Additional file 9. Supplemental Table 8. List of 480 transcription regulators identified for the 10,053 DEGs between HLC_SM and PHHs
Genes (475): STAT1 ATF4 MLXIPL TAF4B HNRNPK PIAS4 SOX17 MTPN ZNF431 ERG HOXD10 CNOT7 ZNF254 COMMD3-BMI1 PA2G4 TCF7L2 YBX1 HOXB8 SATB2 ATF1 MYC PPP1R13L H2AX HAND2 CBL MRTFA MAFF MEOX2 HDAC10 FOXO4 ZEB1 WT1 SKI RUNX3 WWTR1 MDM4 KLF3 TSG101 HEY1 ARID1A E2F8 ING1 SATB1 SIRT1 NOSTRIN FOXO3 RUVBL2 PHB1 IRF2 TFDP1 SMAD5 SMARCD1 TOB1 HOXC9 TFEC JUND STAT5A POU2F2 GFI1 BRD7 HBP1 GLIS2 PRDM5 LMO4 ZBTB20 PBX1 SMARCD3 CUX1 PCGF2 NONO MKX NCOA2 EGR1 TADA3 NFATC2 SP3 ID3 SERTAD2 IRF9 ETS2 KLF4 HNF1B MEF2A TAF5 KDM5B TFAP2B NANOG SOX2 TSHZ3 TRIM33 ZBTB7A PYCARD HOXA11 FUS ONECUT1 SOX10 TEAD4 SQSTM1 DLX5 HEY2 IRF4 HIC1 STAT5B HOXA10 GRHL2 RBPJ MYRF CARM1 GATA1 XBP1 TGFB1I1 HOXB5 NFATC4 MECOM EHMT1 POU5F1 HAND1 MED1 TBX2 PITX2 SOX7 ID1 CBX5 FOXA2 TRIM25 HDAC1 TRRAP POU2F1 ELL ATF2 CREB1 AIP TGIF1 SPDEF MRTFB ZFP36 CEBPB TEAD1 ELL2 EHF E2F4 PKNOX1 GTF2B EZH2 RCOR1 KDM4A DLX6 NCOA6 MYOCD TRIM28 NFKB1 MAX FOXF2 LEF1 STAT2 DBP HOXB1 SNAI2 SOX11 BRCA1 CEBPA KLF17 LDB1 TFAP2A ASXL1 CDX2 EHMT2 TP73 HES1 TCF3 NLRC5 NFE2L2 HEXIM1 HOXA9 ZNF382 RUVBL1 FOXL2 MYCN SIM1 ZNF43 ELK1 PKNOX2 MXI1 FUBP1 ZNF100 MAFB ZNF24 HLX PML HOXD3 SMARCA2 SS18 MYBL2 SRF TFAP4 ZMIZ2 SMAD2 TBL1XR1 NOTCH4 NFAT5 SMAD4 ARNT2 RBL1 KLF16 GATA6 EP300 MTA1 GLI1 KMT2D CBX2 ETV1 NKX2-1 BARX2 CCNE1 SMAD3 MYB CERS2 TWIST1 TWIST2 TRPS1 TEAD2 MAFG IRF6 NOC2L KAT2B HOXC8 TBP NFYA STAT6 ZBTB17 PIAS3 SF1 NFIX TAF10 MXD1 ASCL2 SNAI1 FOXA1 ZNF282 ING4 DACH1 NKX2-3 KCNIP3 CRTC1 CREBBP HNF1A ZNF148 MECP2 NOTCH2 HUWE1 RBBP5 NAB2 FOXC1 FOSL1 SKIL SOX6 ATF6 E2F3 NCOA3 TAF4 PIAS1 JUN CEBPZ MEIS1 ELF5 COPS5 LMO2 ASCL1 ZNF91 SOX3 TCF7 OTX2 NFYB EGR3 MITF HSF1 SIX5 ZNF85 GTF2I PAX3 GATA4 NKX2-5 HDAC5 FOXA3 PIAS2 UXT HOXB13 SP100 IRF8 SREBF2 GLI2 STAT4 SIN3A HES6 NOTCH1 GMNN IRF1 DDIT3 CREBZF TRIM29 CLOCK BACH1 SMYD1 APBB1 ETV5 KLF1 ARID2 FLI1 ERF NKX3-1 E2F7 EGR2 HNF4A PSMD10 SMAD1 SMARCB1 HOXA5 HMGA1 TP63 MED12 GON4L ETV4 MAZ HTT ID2 CREB3L4 SOX1 YBX3 SMAD7 FOSB PPARGC1B KLF15 NFKBIA ATF3 IKZF3 MED13 NOTCH3 KLF11 ZFPM2 ZNF429 GATA5 BRCA2 BHLHA15 HNF4G HMGB2 TFAP2C SCX KMT2A MBD2 NCOA1 SRA1 E2F6 PRDM1 PAX7 STAT3 YY1 ZNF217 EED CTNNB1 SIN3B SOX4 TFEB TBXT TP53 RRP1B ELOA YAP1 SIAH2 ACTN4 GRIP1 SP1 SRSF2 WBP2 TFAM KLF5 KDM3A FOXM1 TAF1 BMAL1 MEF2C USF2 IRF5 CIITA KLF9 RFX5 IKZF1 NEUROG1 IRF3 KLF2 RELA SHOX WDR5 CREB3L3 PDX1 NRIP1 RUNX2 REST BTG2 E2F2 PRDM8 HIF3A MYOG CDKN2A E2F1 BCL6 CCND1 IRF7 CITED2 MTDH MDM2 TBX5 SPZ1 ZBTB7B RB1 NRL MESP1 PBX2 NCOR2 KLF6 HOXA4 HOXA13 TCF21 CBFB TEAD3 PLAG1 SMARCE1 JUNB NUPR1 MTA2 SMARCA4 SP110 POU1F1 ETS1 JARID2 HOXC6 CNBP RFXAP HIF1A NCOA4 ETV3 GATAD2A HDAC6 SOX9 ZBED6 CEBPD TAL1 MAFK FOXO1 SREBF1 NFYC ATN1 PAX9 RBCK1 FOXF1 PPARGC1A VHL FOS FEV MEF2D SPI1 HES3 NCOR1 DNAJB6 GPS2 EPAS1 TCF4 VDR USF1 LHX1 HDAC3 EBF1 MYOD1 FOXC2 IFI16 ARNT

Column: 13287_2020_Article_1914.nxml--Transcription_regulator
Caption: as they may be directly accountable for the differential gene expressions. A total of **4**  List of 52 upstream transcription factors within the DEGsHNF4ATP53MYCCTNNB1SMARCA4STAT3HNF1AHIF1APPARGC1APOU5F1YAP1SMAD3KLF3NOTCH1MITFETS1TWIST1SOX4SMAD7MYBEGR1LEF1CBX5RBPJNFAT5MLXIPLTEAD1IRF7MTPNKLF5HAND2PLAG1KLF15E2F6NFATC4EEDETV1CREB3L3SMARCD3MTDHBTG2NFIXCREBZFSTAT2GLIS2PKNOX1NLRC5HIF3AJARID2SERTAD2ZFPM2TRIM25
Genes (52): PPARGC1A CBX5 SMARCA4 KLF5 ETS1 ETV1 ZFPM2 STAT3 CTNNB1 TP53 MTDH GLIS2 SMAD7 YAP1 SMAD3 MLXIPL TWIST1 HNF4A NFAT5 SERTAD2 HNF1A LEF1 NOTCH1 JARID2 E2F6 HAND2 BTG2 PLAG1 CREBZF SOX4 RBPJ EGR1 HIF1A KLF15 NFATC4 EED STAT2 IRF7 TEAD1 MTPN NLRC5 NFIX PKNOX1 MYB POU5F1 CREB3L3 MYC TRIM25 KLF3 MITF HIF3A SMARCD3

Column: 13287_2020_1914_MOESM2_ESM.xlsx-Sheet1-Unnamed_1
Caption: further analyzed by hierarchical clustering analysis (HCA) based on 520 probesets [23] (Supplemental Table **1**)  Additional file 2. Supplemental Table 1. List of genes related to hepatotoxicity, drug-metabolizing enzymes, transporters, and nuclear receptors
Genes (168): NAT1 SLC51A FASN SULT2A1 ICAM1 ALDH1A1 NR1I3 HYOU1 GSTM2 APEX1 CYP3A4 SCD SLC22A1 AVPR1A BTG2 GSTO2 ABCB11 GSTM5 DNAJC3 CYP1A2 SULT4A1 RHBG MLXIPL NR1I2 PON1 CASP3 RB1 WIPI1 AADAC NR1H2 DDIT4L AHR GSTA1 CA3 SREBF1 ABCB1 TF MRPS18B YRDC THRSP PSME3 GSTO1 GCLC KRT18 PLA2G12A AFP GSTZ1 SKIL CYP2B6 ATOSA TTR SLC22A6 SLC17A3 ASAH1 GSR SERPINA3 LPL COL4A1 SLCO1A2 L2HGDH ATP8B1 CYP3A5 CYP2C9 BHMT SERPINE1 DDX39A CYP1A1 HPN PDYN NQO1 CXCL12 MGST1 HMOX1 GSTT1 IL6ST HNF1A BPHL MAP3K6 CRP SLC22A8 SLC15A2 SERPINA1 ALDH2 CYP2C19 CD36 CRYL1 FMO3 ADH4 BCHE SLCO2B1 GSTM4 LSS NR1H4 RDX LGR5 IPO4 COMT CYP2E1 UGT2B4 CEMIP2 ABCB4 CD68 ABCG2 ADH1B MAOA UGT2B15 TAGLN NR3C1 HAO2 ADH6 PON3 EPHX2 TXNRD1 EMC9 SIAE ADH7 NAT2 SLCO1B3 FMO1 CMBL SLC15A1 ABCC2 ABCC3 HNF4A UGT2B28 FABP1 UGT2B7 SLC47A2 NUS1 GSTA3 PYGL DNAJB11 ABHD10 OSMR IGFALS CES2 ALB MCM10 GSTP1 TIMM10B SULT2B1 GADD45A GSTM3 SLC39A6 ALDOA SLCO1B1 CYP2D6 PPARA MAOB APEH CYP2C8 GSTA4 SULT1B1 ADH1A SULT1E1 CDKN1A KRT8 CDC14B SULT1C2 MGST2 ABCC4 UGT1A1 ADH1C MBL2 SLC47A1 S100A8 SLC22A2 CCNG1

Column: 13287_2020_1914_MOESM10_ESM.xlsx-HNF4A_regulated_DEGs_750-Unnamed_1
Caption: We found 26 categories of upstream regulators (Table 3) with a total number of 2**9**  Additional file 10 Supplemental Table 9. List of the 750 DEGs in the dataset regulated by HNF4A
Genes (741): KPNB1 KIF9 COQ3 CYP7A1 DNMT3A HSPA4L TMEM216 APOC2 PSMD10 MTMR2 PROM1 SLC5A3 AQP9 PRKAB1 HOXC8 PON1 APH1A SEPSECS LCN2 MOV10 MST1 TACO1 AFP FURIN G6PC1 SYBU MKRN1 ACAA2 LIPA PAFAH2 FOXRED1 TAPBPL RASA1 TFR2 SYNPO SYTL4 NUDT6 BCL6 MOCOS TRIM55 MID1 HPN RORC PTPN12 MLXIPL PPARGC1A PPP1R12B F9 KATNBL1 COMMD9 PLAGL2 DPAGT1 CREBL2 MAP3K3 SLC43A1 CPT1B ADH1B MIS18BP1 AHSG NDC1 SSTR1 SNAI2 SLC27A2 CCNG1 CYP3A4 PAK5 SART3 FGB SLC19A3 C6 RORA ZSCAN18 NFE2L3 POLD4 SGCE SPP1 PRMT1 DTX3L AP3M1 CP NOX4 BNC1 GCKR AGA CYP2E1 NPM1 DTL CWC25 GPX7 PTPRE PIGS ATP7B RPL18 GOT1 UCHL5 TRPC4AP ASCL1 HEXA RIOK1 MTR SQOR NEK7 PDSS2 ITIH4 ADIPOR1 SUCLA2 GPX2 FOXA1 DCTN5 FTH1 SERPINA3 PI4KB TRAIP F13B TMEM33 ZNHIT6 STX17 GOLIM4 ACOX1 BRF2 HHLA2 TMEM53 SNX5 CRP CDCA5 PIP5K1A ABCB8 GINS2 CDKN1A PALMD RPS6KC1 SHBG DNAJC30 ALDOB ARMC6 GSS NCAPD2 CLDN2 PTPN11 ACCS APOA4 FMO1 PPP1R11 ALDH5A1 ETFDH C1S DYNC1LI1 OVOL1 FXYD6 CPT2 MCCC1 C2 FBXL7 SAA2 SLC39A1 LBP ZC2HC1C FMO3 CEP19 KDM8 TXNRD1 NR2F2 PPP4R1 SLC33A1 KNG1 BCS1L CRABP2 DUSP16 TMEM87B RPL18A QRSL1 RFC3 NCBP2 HPX HMGN4 LGR5 F12 RAB33B CD1D TIMM23B ZRANB2 LIPC SCD MMUT INHBE ITGA9 SDC1 PODXL OAS3 PSAT1 SERPINE1 ABHD10 PLG KIF1B PFKFB4 PRODH2 NR1I2 PDE4DIP ACAD8 CLDN1 RBKS HPD ANPEP GADD45G RAB1B ESYT1 GADD45B ARG1 SULT2A1 AXIN2 HADHB CYTH2 DZANK1 MT1H MBL2 ABCG5 UCHL1 EPS8L3 GAS1 STOM JUN POU5F1 SPATS2L MTHFS OSMR APOC1 PRCP HIF1A SEL1L ROBO3 RBP5 DCAF8 CCNE1 AGXT2 F11 SMDT1 IVNS1ABP CYP2B6 H2AC7 CYP1A1 E2F5 HAL SEC11C CYP1B1 SNAPC1 PRDM1 STAU2 MRPL57 SDR16C5 ABCA6 EPPK1 TDP2 CDC23 PPARG APOH RAP1GAP NONO PANK1 IGFBP1 BST1 CCNH WTAP MRPL24 DCK CRYZL1 IL1RAP PPFIBP1 LIMS1 BARD1 RO60 CCNA2 CTNNB1 FLNA SERPINA1 MCM8 ACSL1 NUAK2 DNAJC17 TRUB2 DPH6 ATP7A NTRK2 ACTA2 ATP6V1H SGK2 RPL31 SAA1 TMIGD1 BHMT ATP6V1F EWSR1 FOXJ3 GDF15 AGPAT1 RABGEF1 EPHA2 TMEM140 MSX2 H4C12 SUPT3H C3 SLC25A18 GAPDH SREBF1 EED USP15 GUCY2C KIF22 NPNT TPP2 CYP11A1 RXRA LEPR SLC39A6 TNC PLA2G4A TSG101 GPR146 CLTCL1 NUTF2 MT1X CTSB CAMK2D THPO PEG10 OPA1 GBE1 RAB30 MTF2 RNF152 CDC42EP3 INHBA KRT7 A1CF HLA-B PGM3 CDC25A CLPB NTF4 ARMC8 MAP3K7 SLC38A4 ALB ADH6 NTHL1 CDK2 ERCC5 ZNF189 FZD3 TRIM24 APOM PPP6C GPR39 ADCY7 AS3MT GPLD1 ADSS2 SLC26A1 TMEM176B RBM7 PNPO NR5A2 PINK1 CTSZ LSM3 EPM2AIP1 CYP51A1 APOB ANG IGF1 SHISA5 IFNAR1 LGALS3 AMBP CRADD PCNA DSC2 SLC38A1 PRELID3B RAP2B RARA NDFIP1 CLTA NBPF3 HSPA8 IFITM2 BTN2A1 CD46 NRAS ARPC5 SERPINB8 CEBPB MUC4 GSN CYP2J2 SUMO2 INVS DGKD N4BP2L2 MYC ABCB11 TESK2 CDK1 APP HNRNPR ENC1 IL15 CYP7B1 LDB1 TMEM128 BMP5 C8G MDM2 DERL1 BLVRB PATJ TMEM176A TNFSF13 MT2A HGD PKM ONECUT1 GPR137 GLA ABCC6 S100A9 H2BC5 PTPN13 SLC2A2 ABCC3 CDHR2 ACSS3 HSD17B4 ITGB3BP ALDH1L1 CETN3 CCL16 BDH1 CALML4 SOAT2 BMP7 COX7A2L SLC31A1 CIDEC RASL12 ACAT1 VKORC1 UGT1A6 AJUBA TMF1 SSU72 PPP1R3C ARFIP2 F7 C14orf119 SMIM12 NR1H4 ABCG8 RASSF5 SCARB1 KLF15 HNRNPA0 GAB1 SHFL POLR3F PRKCZ CYP4F3 GPR160 CASP2 TTC38 MSRB1 RPS18 NUF2 CHEK2 MFSD1 POFUT4 TAF11 MGST1 RAB18 APCS ACLY GPALPP1 AMACR AIMP1 BCLAF1 ORM2 PFN2 GSK3B PTGDS FOSL2 CDC50A CCNG2 NUAK1 AKR1B1 CPB2 FETUB CCL14 PRLR FUT6 PTK7 CPT1A SEMA3C GYS2 MTMR4 TEX10 ZNF146 ALKBH7 INHBC BLZF1 PRPS1 PCGF2 FUT8 HAO1 SOX9 SCP2 PZP COQ8A ALDH2 IFI30 USP46 TMEM87A PAN2 TBC1D15 PDK4 SMARCA5 LAPTM4A LPGAT1 SRSF3 CYP3A5 SOD1 SMARCE1 BACE1 RPS6 XPR1 CHMP1B PCNP SKP2 PNMA1 HEY1 G3BP2 IGF1R GGCX SPCS2 CCDC47 GPT SLC37A4 VMA22 ZNF277 FAHD2A CLPX POR ACBD6 PEX13 GRB14 CDK2AP2 UGT2B15 SLC22A3 TRIM23 PGCKA1 TMEM43 PRELID2 KHDRBS1 OSBP MRPS18B SERPINA10 KRT8 PTK2 ZNF304 CPED1 HADHA STARD10 NFYA CDC42EP2 SRPRA MTRF1 NR0B2 ISOC2 AHNAK SLC35D1 EPCAM HNF4A FXYD7 ZNF214 TAT SLC17A2 DUSP6 GYG1 ALDH8A1 ACMSD JRKL TYMS NEK4 PCK1 ITGAL HSD11B1 RBL2 SNX3 SERPINA4 MSRB2 CYP8B1 ADGRB2 HNRNPC CCNB1 EHD3 HNF1A FKBP10 TSLIG2 TUBE1 FYRD1 AGT PSAP GNS ASGR1 C11orf71 HPS5 CUX2 FDPS TFRC BTRC FZD6 NLN MAOA RABEPK WNT11 F11R C2orf42 PRDM5 TIMP3 NR1I3 PPARA BCCIP MDFI DCAF11 PERP CBX5 ZBED3 FHL1 HELQ RBAK MRPS11 CYLD CAT PPP1R3D PDCD4 AQP1 VTN LPA LTA4H GTF2I ZNF345 SLC17A5 ZNF71 ACO1 ARG2 MTHFD1 STAM2 ZNF225 SLC26A11 PARP9 BMI1 PUS3 ASGR2 UBE2N ZNF614 VDAC2 AASS PHPT1 HAO2 HLA-C TCEAL3 NAMPT ARL1 DNAJC28 FH CLDND1 TSPAN14 ITIH3 MRPL2 GHITM ASAH1 SMC1A TUFT1 C19orf44 HMGB1 CHP1 ELF3 EGR1 ADRB2 RAB11A CYP2C8 SPAST NAA50 HLA-F ITGA6 ARL4C MRPL34 STK24 FABP1 RBP2 PIK3R3 CEACAM1 AKR1C4 ETNPPL PLEKHA8 FZD1 LARP4 ZNF701 RAC1 DCAF13 CAP1 BAAT STRAP HSD17B2 RBBP4 CHI3L1 DHRS4 EPB41L4B IER5 CFL2 PPFIBP2 CES2 YKT6 A1BG RNASE4 CYP2C9 HIF1AN CYP4F2 EMG1 FGA GMDS COQ6 TDO2 USH1C NDRG1 HOOK3 CAV1 PPME1 CEBPD PDE11A SIRT2 ORM1

Column: 13287_2020_1914_MOESM8_ESM.xlsx-Upstream_regulators_2958-Supplemental_Table_7_List_of_2_958_upstream_regulators_identified_for_the_10_053_DEGs_between_HLC_SM_and_PHHs
Caption: categories of upstream regulators (Table 3) with a total number of 2958 (Supplemental Table **7**)  Additional file 8. Supplemental Table 7. List of 2958 upstream regulators identified for the 10,053 DEGs between HLC_SM and PHHs
Genes (1635): CUX1 ITGA6 CARM1 F3 PSMD10 RFX5 TRDN LRP2 NTRK1 MAPK8IP1 TRIB1 FDFT1 SPARC SMURF2 BMP4 PCDH11Y NCOA1 IKZF3 FOXA3 MIB1 ABCD2 CREB3L3 ASXL2 COMMD3-BMI1 HCRT RACGAP1 EIF2AK2 DACT3 EFNA1 ACO1 TOPORS DDR1 METRNL H1-2 PELP1 MKX BSG LTBR HOXC6 PLA2G5 PRMT6 IL27 NOG NUCLEOLIN TBX2 NSUN6 DPY30 IGF2BP1 TRAP1 TRIM41 INSR TTC5 EWSR1 CDC20 AQP1 ESR1 PPP3CB CDON ITGA4 PAK2 MTA2 NUMB EHD2 BMP15 ALDH1A1 THRB HSP90AB1 SERPINC1 VDR KDM4A APC OCLN RCOR1 SIRT1 TET2 NONO BDNF WNT2B KIF3A BARX2 FOSL1 UGCG TCF3 TREM1 BMP2 NPPC HLX ZMYND10 RETN CDKN1B E2F3 OSMR TGFBR1 PARP14 FLI1 GRM5 STAT4 PLIN5 SUMO3 SMAD1 ACVR1 PRL HOXB8 SKI FABP1 MYCN MAP3K8 IL1RN AMOT IFNL1 SIRT7 HIPK2 WNT4 ASCL1 JAG2 OSM FREM1 FOXF1 PDX1 ZAP70 NEDD4 PAPPA ZNF148 CCR2 TFEB ETS2 DLX5 RDH10 GSK3A DPH5 CTSV PARK7 PLAT PTPRC SATB2 CHUK KISS1 PDGFC NR2F1 FGF1 NPPB SKP2 CITED2 FGF7 ARRB1 CHD3 SLC22A1 RETNLB S1PR2 IGSF11 EFNA5 LGR5 POU5F1 ELF5 COL18A1 ERN1 HEXIM1 EP300 ASCL2 HOXA9 MEX3A ERCC3 MAD2L1 GCG ZBTB7A NOTCH4 SP110 HOXA11 IL6R BAX SEMA3F FSHR JARID2 NAB2 SPRY4 ZBTB17 PRKAA1 IRF7 SMARCE1 BCL6 MLXIPL NEDD9 TFF2 ZMIZ2 STK3 MXD1 PIAS2 RALA PPARD AKT3 BMP7 STAU1 NRIP1 HIF3A ACSL5 CDK4 SERPINF1 TFAM NUDT21 CDH13 RORC CTR9 HAS1 GRPR CNTF TRIM37 FOS CADPS CBX5 MKNK1 NRG1 IRF6 ENG HOXB5 BCO2 EIF3F HES1 FLT1 ZNF100 LMNA MGP SDCBP RUVBL2 EBF1 IGF2 SMTNL1 PIK3R1 RAPGEF1 MMP3 ABCC9 EHHADH EHMT1 TPM3 STRAP LMO4 TNFAIP3 SPINT2 TRPC1 ETV1 CHI3L1 TIMP2 MEF2D EIF4EBP2 NFKBIA MARK2 TOP3A HSPA5 ESRP1 EPHB1 EGR2 SDC2 CRKL ABCA1 FAS MSLN WBP2 PTGS2 NR1H4 TLCD3A USP37 TNFRSF11B PBX1 CD4 IL1R1 WT1 MACROH2A1 AMH TFEC IL4 ING1 ACTG1 TEK IHH MAP3K5 MEMO1 FANCC TAS1R3 CTNNBIP1 TAF10 PIAS1 AMOTL1 HSPA9 LTB4R OTUD7B L1CAM FNIP1 DBP VIP GGA3 DPP4 SLC51A VHL GPD1 ZMPSTE24 FANCD2 CDX2 SMARCA4 SH3TC2 LEP IL11 HNF4A IL10RA RASSF1 RPS15 TERF2IP STK40 PKNOX2 NFKB1 DKK1 SNRNP70 STK11 AGTR2 UCP1 VGLL3 KCTD11 C9orf72 SMARCB1 SELPLG IL17A KDM3A PRKN F2RL3 CD36 LY6E WNT5B MAFF NCF1 PLD2 BSCL2 PML TRIM28 NREP F2R RAD51 WWTR1 MBNL1 TASP1 HMGB2 HNRNPA2B1 PHB1 PARG MTBP CDK7 SFN CTSG NET1 CYP3A4 SPI1 GRB10 POMC RXRA SMAD3 TEAD2 TAF4 NCOR2 FGFR1 FOXA1 ATN1 LPIN1 SS18 DVL1 ZNF106 ADAMTS12 MAPK9 GNL3L REN PDE4D NCOA2 DACH1 OXSR1 ETV3 MAFG ITCH NELFA EEF2K KDM1A EFEMP1 RPL5 SURF1 CHEK2 VGLL4 CSF1 CAMK2N2 NME1 VCAN EGR3 COL9A1 PLAG1 ANKH HOXA13 CLDN7 KLF15 IL5 NRL CSNK1E PTHLH DLL3 GNA14 MET TSHZ3 IREB2 QKI PA2G4 DLC1 HIF1A ZNF91 EIF3I CXCR4 TYROBP SIRT3 RB1CC1 LARP1 SPRY2 FBXO32 BCL2 GATA6 BEX2 PITX2 GPS2 SAFB MAT1A DGAT1 ATP8A2 CCL5 GNMT CCL2 OPRK1 HSPA4 CCND1 TP53 PARP1 PPARGC1B TBP USP11 ANXA1 BACH1 EFEMP2 PIM1 RARA KMT2D EGLN1 GNA15 ILK TNFSF13B FOXC2 CTNNB1 SHOX GATAD2A RELN HDGF ATP7B ACKR2 MST1 TGM2 IGF2R FAAH ID3 PGR NRAS RFFL GNRH1 PLG GDF2 HSD17B4 CDH1 CCN1 IFNB1 ATF2 CEBPB FOXA2 ANGPT2 TFRC NFAT5 GNA12 BTG2 UCHL3 ICMT GAPDH CISH IKBKG SF1 SPZ1 IKBKB PGF GLI2 DDB2 IL33 RLIM PAK1 KL EPCAM AKT1 MAX SIAH2 NRXN1 ROR2 FUBP1 TSC1 PRKAA2 JUN S1PR3 PNN ATG16L1 CYP7A1 SFTPA1 ABCC8 EPAS1 PLCL1 TET3 KITLG PSEN1 CD38 ACKR3 ABCB7 COL4A3 SRF MECOM DVL2 CA4 IFT88 DES PRDM5 ESRRG NR3C1 MELK RXRG APLP2 CIP2A MMP1 LILRB1 BRD2 HAND2 IGF1 CDKN2A ABCC4 CCL3 PPBP S100A4 IFI16 ITIH1 SNRK CSF1R GHRH HOXC9 CCN3 LOX XRCC6 ATP6V0A2 PLA2G2A MUC13 CHEK1 APH1A LCN2 ADM2 G6PC1 NR1H3 CNOT7 PSEN2 EIF2AK3 NCOA3 CBX2 PRPF19 STK17A ERCC4 DYSF MAP4K4 TDO2 PNPLA2 IL1A BMAL1 PRKCB E2F2 HINT1 NFIX E2F1 E2F6 MAFK STUB1 CHCHD5 BIRC5 AR IL13 ZNF217 LGR4 GLI1 CLPP SOX10 RBL1 TAB2 FOXC1 PKP2 NRG2 BHLHA15 MAPT NOTCH2 USF1 IDH1 HIC1 RAF1 HUWE1 SFRP4 LRP6 SIAH1 IFNAR2 MUC1 ETS1 EFNA2 STAT5A IRS1 TWIST2 CR1L MXI1 MTA1 ITGB2 GADD45A FGF10 NTRK2 ALDH1A2 SPP1 RAB11A TEX11 ANPEP NOX1 JAG1 XRN2 TAL1 USP2 BIRC6 NEU3 NCOA5 MARCHF5 PAX7 VTN RFXAP ZNF431 EP400 CASR SMAD7 HDAC1 NOX4 ABL1 TRA2B PLN CAPNS1 HOXA4 TNF UCP2 PRKCE DDIT3 CPXM1 BTNL2 IRF8 DNMT1 ADRA1A FMO3 CIDEC VWF SOX4 ITGA9 RPL11 PRKG1 XBP1 GHR STX2 FNDC5 NOTCH3 ZBED6 GRIP1 ATP1A2 FOXO1 GFI1 RASSF6 APLNR BMPR2 ZNF85 HRG UTS2R TWIST1 PRKAR1A ZFYVE9 OLR1 ESR2 USP7 EIF4G2 TGFB1 SCP2 KDM8 CCN2 NCKAP1L POLR3G SLC13A5 HOXC8 ARHGDIG SNAI2 ERCC1 NKX3-1 TNFSF10 DDR2 BDKRB2 NOS3 STOX1 SLC30A3 ATM CLEC4G ARNT MIA TRPS1 IGFBP4 NPR1 TYMS NCOA4 GDF9 ESRRA SMARCD3 MRTFB EIF5A SQSTM1 PYHIN1 KLF17 WRN FKBP4 RABL6 NOC2L NDP LMO2 TLR8 COP1 KAT6A ARHGAP31 BGN SOCS2 MEIS1 DSCAM EIF3E IFNG GPER1 POU2F1 TGFBR3 CDKN1A ATG5 MIF ITGA3 RICTOR SYK TERT HEY2 ZNF528 CLTC HOXB1 EZH2 PEBP4 CEBPZ CUL3 PRKCD RNF111 PPP3CA NR4A1 EDN1 SPINT1 NHERF1 RPS5 GCK WWOX KLF5 NR1H2 GATA4 ENPP2 FOXL2 LDB1 CLU PPARA TIMP1 LETMD1 HNF1A PLCB1 ELOVL5 IL15 KLF9 LSM1 PTGES3 USP24 TMPO G3BP1 JMJD1C AXIN1 CTSB NGFR FDX2 H2AZ1 GNL3 DDX5 TRIM29 CSHL1 MAZ ZNF254 NPC1 NCOA6 NR5A2 HPSE ZNF503 HAND1 PRKCI EGR1 SNCA KDM3B ADRA1D ACVR1C NFATC2 RHOJ NR4A3 MED1 FOXO4 GHRHR BRD7 MAPK1 SGK1 WDR5 SREBF2 TRIB3 LIN28B PARPBP ADA FBXW7 TEAD1 NEUROG1 YWHAZ PBRM1 RUNX3 KCNIP3 TFAP4 ZBTB7B SREBF1 RPS11 IRF9 RBP1 PINK1 S100A9 ZNF24 CAT SIX5 ITGB1 TCF4 HOXA10 ACP1 FKBP8 GNL2 CAV3 FOXF2 CLOCK KRAS HNF1B WAC RNF40 ADORA2A IFITM1 INS KDM2B SCX TRG SPAG9 TRIM33 ZNF382 TCF7L2 YBX3 PRDM8 HBEGF TIMP3 PPP1R13L TRIM65 LIMS2 CCN5 CD99 TICAM1 ADAM12 GDF5 GIPC1 CD69 FGF4 RRM2B ROR1 IRF4 NRBP2 SAV1 PPP5C DICER1 PNPT1 GATA1 PRKCZ PTGES HNRNPU ZNF43 EIF4E TXLNG GTF2B IL2 SMARCA2 TFAP2C INSIG1 TIAM1 IGL MDM4 DIDO1 MYOC SYVN1 DAG1 SETD2 FRS2 STAT2 PARP9 SUZ12 SHC1 SATB1 FHIT KLK4 EIF4EBP1 PKM PSENEN FGF9 MDM2 RAB7A DNMT3B DIABLO RASSF3 NR1I2 ADRA1B KLF11 PLA2R1 ATF3 SCD HES3 IGF1R UXT E2F4 CDC73 PRMT1 RAE1 CANX STAT5B TTYH1 FMR1 SIRT6 STAT1 ATP6AP2 TAB1 OGT NKX2-5 ADIPOQ RNF20 ROCK2 RPS12 BRAF HNRNPK PLA2G6 MAP3K12 FTH1 CD9 NOSTRIN CDKN3 KMT5B ZNF451 RACK1 ELL SPHK1 STAT6 HRAS APP ITGAV ABCB4 TGIF1 DNAJB6 PRKACA INHBB F2 GATA5 WNT1 EXOSC3 PHC2 GDF15 FOSB MYOG SEMA7A ZMIZ1 RGS19 SOX1 CSF3 CYP1A1 PPARG GRHL2 ZBTB20 NPFF ETHE1 SOX2 GAST MBD2 COPS8 MRTFA RPS18 MAPK14 MEF2A RARG KAT2A DGCR8 RBL2 YAP1 HDAC3 LLGL2 RRP1B HDAC10 CXCL8 TGFBR2 ZNF665 DRD1 MCAM MAPK10 CD44 FGF2 S100P USP48 CRTC1 COLQ TXN2 ADRB2 FH HAS2 SOX11 TAF4B ERBB2 SLC13A1 SLC25A13 OBP2B BMP6 STAT3 SBDS BMX CRTC2 USF2 ARRB2 DNASE2 SHH OXT ZFPM2 S100A8 HNRNPAB XPC AGER ZFP36 RPL12 PRKD2 AHR AMOTL2 GFER ACTN4 REST PCGF2 SAFB2 MED13L ZNF282 HSF1 HSPG2 PTGS1 C5 PBX2 CREBBP TG CXCL12 ADIPOR1 HOXB13 ERBB3 HAS3 TXN TAF1 MECP2 RORA PTPRJ CACNA1C ITGA5 CST5 LIMS1 FGF18 FSHB POU2F2 PYCARD EHMT2 FUS TCF21 HMGA1 TBXT ADCYAP1 FEZF1 CERS2 MED28 TBL1XR1 LTB4R2 CUL1 CX3CL1 TGFB3 ASAH1 ATP8B1 SOX3 BCAS2 EGFR CXXC4 YY1 IFIH1 ERG MYBL2 SNED1 UPF2 KLF6 ARID1A C1QA TAF5 THBS1 NSD2 ETV5 POR NFYC RBPJ TEAD4 GPS1 IRF3 UBE2I EEF1A1 CD209 RANBP9 DNM2 CHRM3 CASP3 KDM5B MYOD1 PPP3R1 ESRRB MYB TSC2 HOXD10 JUND IGBP1 SPDEF WNT16 JUNB AQP11 BANP RIPK2 AGRN CD24 CDK5 SOX17 SMAD4 FGFR3 IFNA2 FUT8 WIF1 PRKG2 TRIM25 S100B LIF IL10 ZEB1 TFDP1 CGA DUSP1 CPT1C FGF8 NUPR1 OTX2 LPAR1 GNAQ NKX2-3 RASSF5 PTCH1 TNFSF13 EED MTTP CDH4 PPP1CA PCYT1A TP73 CBL MTOR TSG101 CYP27A1 LATS1 CNP NR3C2 SRA1 LAMC1 NCOR1 GTF2I ATG7 THRA MDK NOS2 ADAM15 ANXA7 TCF7 GMNN MMP9 NANOG EREG FGFR2 MASTL TNFSF11 S100A6 NLRC5 PPP1R1B ELAVL1 ACACA JAK2 MAP2K1 MSTN ID1 IGF2BP3 LEPR PRDM1 FGF3 POSTN NFYB IL6 MED13 ALOX15 CREBZF INHBA MYC LIN28A RELA MESP1 PTPN3 FGF19 ARF6 KLF1 TOPBP1 EPO HSP90AA1 LRP1 FASN SRC AREG WNT5A SMAD2 WNT3 MYOCD ASXL1 FZD8 MMP2 TXNRD1 E2F7 FEV F2RL1 IPMK FAM3B LIPE CSRP3 KLF3 ARID2 JAK1 TFPI PDGFB LATS2 PKIA AFP BNIP3L TOR1A ELK1 RUNX2 RAC1 SP1 DUSP6 PDGFRA MAPK3 DLX6 RTN4R PLAU HFE NR1I3 ELL2 ALB SERTAD2 ATF6 NFASC LGALS1 APOE TLR4 BMPR1B PSMB11 TP53INP1 IRF5 PLP2 MAPK8 PTPN11 CYP8B1 PLK1 CMA1 EGF MTPN CELF1 RPL23A GLIS2 SP3 PIAS4 GLS TOP1 FOXO3 AKT2 IDH2 DNMT3A GLRX SCGB3A2 ATF4 PLD1 CLCN5 ID2 RUVBL1 CDK8 NKX2-1 FBN1 RARRES2 MGAT3 ANXA2 BCL2L1 FGFR4 RPTOR PTBP1 MMP12 GNAS LRP5 FABP2 ITGB3 ALDH2 AGT IFRD1 THBS2 RND3 NR0B2 AIP SMO DCLK1 KCNJ11 COPS5 VLDLR CALCR CDH11 HGF DCN TCOF1 ZNF708 BRD3 APBB1 ACVRL1 TADA3 CFH ERF KCNJ2 SMAD5 ALKBH5 ERBB4 OGA MAPK15 TP63 ZNRF3 PKD1 POLR2A CKS2 HDAC6 CREB3L4 RXRB PIK3CD NOTCH1 SMOC2 APOA1 RASA1 HTT LEF1 MITF DYNLL1 CDK2 ACTL6A HES6 CD40LG AXL PTH RGS2 LHX1 SUV39H1 DSP UCHL1 PTK2 POU1F1 AMELX WNT3A GON4L HSP90B1 GDNF HOXD3 DUSP4 GGA1 SELP IKZF1 CFTR PRNP IAPP SKIL FECH SOX9 TBX5 HMOX1 TOP2A RRM2 ETV4 SPHK2 PCBP1 CREB1 PTP4A1 SCAP RBBP5 RHOA ITGB6 KLHL21 CASP1 CIITA LGALS3 KRT14 SFRP1 DAB2IP PAX3 NAMPT DDX17 IL3 TEAD3 ENTPD5 HDAC5 INHA SMYD1 SSB ABL2 SST CNR1 HSD11B1 NDRG1 MBD3 DMD MEOX2 AHI1 HNF4G COMMD1 TGFB1I1 BCO1 LZTS2 RET FGF21 PTP4A2 SRD5A1 PROC MTDH NR6A1 IFNA4 TGFA DDX19B NFATC4 RC3H1 KMT2A RHO PDLIM2 TNFRSF1A SULF2 SOX6 RPL35A TENM1 GH1 NGF PLAUR IRF1 ZNF429 H1-6 ABCD1 REV1 SP100 GALNT6 NFE2L2 MED12 CD28 RASSF8 CBFB SLC2A4 YOD1 SOST SOD2 SND1 FDXR KLF2 COL1A2 NR0B1 IL19 DYRK1A H2AX SUMO2 ALOX5 EDNRA ERVW-1 PAX9 PIAS3 SRSF2 TOR2A ARNT2 TFAP2B MYD88 HSPH1 PRKAR2B LDLR GFPT1 SIN3A CCNC SCUBE3 YBX1 KNG1 LMNB1 EFNA4 GPR37L1 BCAR1 MST1R PCBP2 GNB1 GNA13 ELANE CSF2 BRD4 BRCA2 CBX7 CDK2AP1 RB1 CDC42 CDK9 IRAK3 SMURF1 XDH CNOT3 EFNA3 MYRF F7 SEL1L BRCA1 NFYA HEY1 WNT11 PRKAG3 TMSB4X VEGFA ST6GAL1 PROKR1 ATIC HOXA5 SIM1 ROCK1 PKNOX1 TNFAIP6 ONECUT1 RCE1 KAT2B ELOA TGFB2 FICD ACOX1 CEBPA ACSL4 HBP1 CNBP GRP ATF1 PTEN CHD7 CTBP1 AMER1 PTGER2 CAV1 NELFB SCGB1A1 STK4 FADD GSK3B MAVS STRA6 MAP2K4 CCNE1 E2F8 FN1 IL1B KAT5 NF1 SNAI1 G0S2 PLCL2 MAP3K1 AGTR1 SIN3B GAS2L3 MEF2C CASP6 TANK CDK19 KLF16 EPHB4 SMARCD1 ING4 PRKD1 IRF2 IGFBP2 CALCA TOB1 KRT19 PRDX2 KLF4 GIT1 FOLR1 AIF1 RBCK1 TAC4 EHF TFAP2A DLL4 TRRAP ACSS2 PRKCA CEBPD PEMT SOD1 IGFBP7 ELP1 NUDT2 NDST1 BMPR1A NR2F2 FOXM1 PPARGC1A SOX7 MAFB TRAF7
